Gene lists read by software from the paper's tables and supplementary files (Rummagene). Names were converted to human gene symbols, whatever the organism studied; row order is not kept.

Genes (16): AGPS, ARHGAP42, C17orf75, CDHR1, CNKSR2, EXPH5, FBXO5, GFM1, IGF1, MAP1LC3A, PRMT6, SPATS2L, SPC25, TASP1, TPD52, UNC13C
Column: 12920_2014_Article_61.nxml--Unnamed_1
Caption: sleep quality to good sleep quality group were down-regulated (by a two-fold magnitude, Table **5**)  Microarray differentially expressed genes for the sleep quality group that passed FDR (5%) and fold change (>2.0 and< −2.0) criteria (subset of 26 participants)MAP1LC3ACDHR1---IGF1TMEM133CNKSR2C17orf75PRMT6FBXO5GFM1UNC13CTASP1IGHG1 /// IGHMLOC100507431SPATS2LAGPSEXPH5ZNF702PTPD52IGHA1 /// IGHA2 /// IGHD /// IGHG1 /// IGHG3 /// IGHG4 /// IGHM /// IGHV4-31SPC25IGHMIGHD

Paper: PMC4226913
